Paper: PMC11356933
Gene lists read by software from the paper's tables and supplementary files (Rummagene). Names were converted to human gene symbols, whatever the organism studied; row order is not kept.

Column: molecules-29-03860.nxml-Table_1-Samples_1
Genes (7): RPS13, RPS15, RPS16, RPS17, RPS18, RPS19, RPS20

Column: molecules-29-03860.nxml-Table_1-Samples_2
Genes (7): RPS21, RPS23, RPS24, RPS25, RPS26, RPS27, RPS28
